Gene lists read by software from the paper's tables and supplementary files (Rummagene). Names were converted to human gene symbols, whatever the organism studied; row order is not kept.

Genes (8): CYP3A7, CYP2C19, CYP2D6, CYP2B6, CYP4F8, CYP7A1, CYP2C8, CYP1A2
Column: fnut-08-699620.nxml--8_weeks
Caption: for the downregulated CYP genes (Table 2), and CYP7 subfamily in the upregulated group (**Table 3**)  Upregulated CYP expression comparison between SPI versus CAS feeding at 8 and 16 weeks of dietGeneCYP1A2CYP2B9CYP7B1CYP3A7CYP7A1CYP4F8CYP2C8CYP2C23CYP2D26CYP2D1CYP3A25CYP2D22CYP27A1CYP2C9CYP2B6CYP2A12CYP2D6

Genes (10): CYP7B1, CYP1A2, CYP27A1, CYP2C9, CYP4F8, CYP2C8, CYP2B6, CYP7A1, CYP3A7, CYP2D6
Column: fnut-08-699620.nxml--Unnamed_2

Paper: PMC8273275
